Paper: PMC11019143
Source: Rummagene, which extracts columns of genes from supplementary tables. Genes are given as human symbols even where the study used another organism, and not in the table's order.

Column: MGG3-12-e2422-s003.docx-0-Protein_Name
Genes (8): TSPAN3, MKI67, TGFB1, NT5DC1, MAN2B2, TOR1AIP1, SAP30BP, LRP1B
